Paper: PMC4496203
Gene lists read by software from the paper's tables and supplementary files (Rummagene). Names were converted to human gene symbols, whatever the organism studied; row order is not kept.

Column: oncotarget-06-9073.pdf-1-Gene
Genes (10): BRAF, EGFR, HRAS, MET, PIK3CB, PIK3CG, PIK3R1, PIK3R2, PTEN, TP53
